Paper: PMC8452849
Source: Rummagene, which extracts columns of genes from supplementary tables. Genes are given as human symbols even where the study used another organism, and not in the table's order.

Column: fmed-08-738687.nxml--Unnamed_4
Caption: OAS3, XCR1, CCR5, and MAPT and four non-coding genes (LRRC37A4P, IL10RB-AS1, MGC57346, and CCR5AS) (**Table 2**)  The SMR analyses of COVID-19OAS3LRRC37A4PMGC57346TYK2IFNAR2OAS1IL10RB-AS1XCR1CCR5CCR5ASMAPT
Genes (7): MAPT CCR5 XCR1 IFNAR2 OAS1 OAS3 TYK2
